Source: Rummagene, which extracts columns of genes from supplementary tables. Genes are given as human symbols even where the study used another organism, and not in the table's order.

Genes (8): ACTB, IL6, MMP9, TP63, MKI67, TNF, PCNA, KRT12
Column: CPR-57-e13704-s002.docx-0-Gene

Paper: PMC11533071
